Paper: PMC10810328
Gene lists read by software from the paper's tables and supplementary files (Rummagene). Names were converted to human gene symbols, whatever the organism studied; row order is not kept.

Column: pgae020_supplementary_data.docx-0-Gene_name
Genes (29): APOE, ATOX1, CCL5, CDK1, CYBB, DUOX1, FOXM1, GPX4, GSTP1, GSTZ1, HSPA1A, KRT1, MAFK, MBL2, MGST3, NCF2, NFE2L2, PRNP, PXDN, SIRT2, SOD1, SQSTM1, SRXN1, TPO, TTN, TXN, TXNRD1, TXNRD2, UCP2
